Gene lists read by software from the paper's tables and supplementary files (Rummagene). Names were converted to human gene symbols, whatever the organism studied; row order is not kept.

Genes (5): AKT1, BCL2, JUN, PTGS2, TNF
Column: medi-103-e39384.nxml-Table_3-Core_targets

Paper: PMC11346898
